Paper: PMC12202426
Gene lists read by software from the paper's tables and supplementary files (Rummagene). Names were converted to human gene symbols, whatever the organism studied; row order is not kept.

Column: fgene-16-1516562.nxml-TABLE_1-Case
Genes (7): CCM2 MMP9 NOTCH3 PDGFRA PRSS1 TNFAIP6 TSC2
